Source: Rummagene, which extracts columns of genes from supplementary tables. Genes are given as human symbols even where the study used another organism, and not in the table's order.

Genes (1306): TMEM117 RNF220 EIF2B5 TCEAL9 RPL3L ERCC6L NDUFV3 ZNF365 ADAD2 PIGF LAMP2 MGAT1 LRRC15 PILRB PRSS8 PEA15 HOXA3 MCC ATP5MG CKM CBR1 TIMM50 DPH7 ELAVL3 NOPCHAP1 F2RL2 ELOB HPN CT55 NPB MYO3B NUMA1 TTC23L MORN3 OTC ZNF343 GAB2 RMND5B COX8A ADIPOR1 WWC1 ZNF70 ZNF157 EBAG9 BTK C7orf25 RILPL2 GP6 ADAMTSL5 SLC22A23 LPCAT3 TBC1D25 TIMM8A CYREN XAGE5 NEU4 DCTN1 DPP9 GALT MRPL43 RSPH10B ITIH6 GRB14 PTGR1 ABCA4 PDCD6IP SLC25A14 TP53INP2 PTGIS NLRC5 PDLIM4 PLS3 SLC7A6 CFAP61 E4F1 ACTL7A NDUFV2 GPC5 TRIM37 TAS2R16 PGS1 AFAP1L2 TJP2 EPOR ARHGAP5 PLCL2 ABL2 CSF3R NKAP S100A10 GPR162 APMAP CSNK1G2 TNFAIP1 HBEGF IGSF10 ZNF385A SNX4 OBSCN CATSPERB MYORG PKN1 TSPY1 USP20 THOC5 C11orf87 CYB5R1 NAT10 DNAH9 DDAH1 EGFLAM MIER3 HEATR3 ACP5 HERC4 HDAC7 DNAJC15 TACC2 CIT KLHL18 COQ10A ALG5 PWP2 EPS8L1 TFAP2D ATP2B3 DGAT2L6 GGA3 RAPGEFL1 PTGS1 PBDC1 COX6A2 FAM47A FAM43B GJD4 PRRT3 UPRT TSPAN12 EXOC3L1 COX7A1 CCDC184 COMP ZDHHC7 TKT AHCYL2 RP2 H2BC17 SMCO4 GSPT2 IGFBP5 ARHGEF26 AGXT SPIN2B PARVB MAGEA2B PARP9 STK11IP CDC14A PREPL SH3KBP1 MTMR14 FAM193A TMEM86A ITGB8 LYPD3 MOCS2 SLC49A3 EXOSC10 COL1A2 INSC GPM6A NUP133 DCAF16 CHERP FZD4 RARS2 SUSD2 ARHGAP32 ZP3 TIMM9 KLF17 RTL9 XG E2F4 TRPC5 SPMIP6 MAPRE3 PDXK TCEAL4 VPS26B SH2D6 EHF HTR1D NCAPG TFDP2 LURAP1 HECW2 TSLIG2 GTF3A ZNF644 MBOAT1 GEN1 EIF4A3 CMC1 GRK2 CDNF RCC1 PTPRR TRIM59 TCN2 RUFY4 TCP11L2 CSNK2A3 RBMY1F QPRT OTUD4 SLC13A4 SLC39A8 CDC37L1 TNNI1 GDF5 CGNL1 NRG2 OR5AR1 MOB1B RARG PABIR3 ACOT9 ARL5B DAO ZFYVE16 FICD BCLAF3 KIAA0586 RBMY1E SPATA4 REEP5 CSAG2 CDO1 CLN8 PLPP6 UNG NFAT5 KCNE3 NUBP1 DOK4 CEACAM19 SMC4 LRRC17 CENPM DPYSL3 RICTOR GAS6 TMEM252 PPP6C SIGLEC1 TBCD ABCG2 ABHD4 HS3ST1 SERTAD3 BORCS5 ATP11A PAN3 SLC22A4 CXCR3 STEEP1 PORCN GFUS ITPRIPL1 RFX1 EXD2 DIO1 OR4D6 TM9SF3 ZNF770 VAT1 S100A7 GATA1 ATG4D RTN2 ACER3 MFGE8 CHST6 COL4A5 FZR1 ARHGAP10 RNASE6 KALRN CYP4X1 ELF5 PEX14 MRPL38 NLGN4Y CCDC8 ATP6AP2 ZNF630 GNG7 SOAT2 PTPN9 C8A PLEKHA6 DLEU7 INHBE MACROH2A1 CETN1 CRHBP AKAP4 IGLL1 IMPG1 ANGEL1 HDAC8 H3C12 EIF5B TMEM145 GDAP1L1 PHYHIP ASB10 DYNLRB1 ADAM19 NUP42 LRRTM2 TRIM41 IL1RAPL1 ALPP TOGARAM2 LYPD1 KHDC1 TEX14 PLA2G2A AWAT2 HTATSF1 CELF3 NANS DBI ANXA3 RASL11A WNK3 BSN AKAP13 LCORL DNAAF10 FAM133B ATG7 SLC17A7 TCEAL5 FGF21 OLIG2 HOXD9 RNASET2 FHL1 RBM33 CPT2 XAGE1B FCSK TAFA4 SMC6 COL5A1 GJB1 CAMSAP3 APOBEC3B DYRK3 MYEF2 MTMR1 SLC25A21 SASH3 EFHC2 LYN CYB5D2 MYF5 YIPF6 RAD51C HEXIM2 MAGEA2 AP1G1 TMEM101 INPP5J SSBP2 PSTPIP1 PDF RNF123 AMIGO3 ESYT3 MTX3 PRAMEF25 ABCB7 GPR119 BRD4 SNRPC STEAP2 RASA1 FRMD7 XKR8 CCDC22 SLC26A8 UBE2O INSRR SLC36A2 DAB2IP IKBKB NCOA4 OCEL1 DRD1 IL6ST ICA1L TRAPPC6A OPN1LW NKIRAS1 ITIH5 SACK1C SLC35B3 NPHP1 KHDC3L EEF1A1 MAGI2 VILL PRDX4 UPK2 CAPZA2 VDAC2 H1-2 MED12 ECE1 BTN1A1 ZNF213 SLC25A39 CNOT4 ZNF333 ZNF143 EAF1 ZFY NKRF CXorf66 FATE1 CLCA4 RRAD PYGM HOXD3 IER2 HOPX OSBPL7 WAS CDH5 OPHN1 PPEF1 PLA2G4A CAP1 EBP ZBTB7B CSTF2 ACTN4 REC8 WWOX RGS9BP DPP8 B4GALT7 CCDC12 ISOC2 ARHGAP33 OR4S1 SHC3 PTPN1 TUBG1 WWC3 DTX3L SART3 SOX10 ZNF215 PKNOX2 IMPDH2 MORF4L2 RBM39 CD86 UFD1 RUNDC3B TCEAL6 PGAM1 CHCHD3 NPR3 MICOS13 CITED1 TIFA CPA2 IGSF22 KIF20B ATP2B4 WFDC10B GRIA4 SLC9A6 UBIAD1 AWAT1 SGK3 ADCY8 CDKL5 SYVN1 RTP4 BPY2 SKA2 EPCIP DPAGT1 IFNA1 RPS4X POLE2 ARHGEF6 PRTN3 EGFL6 OR13G1 SLC16A12 VARS1 TPM4 CORO6 SETBP1 RNF126 RBM41 ASB13 TMIE C5orf15 SLC39A12 PRSS48 AMELY PDCD2L RPS15 SUMF2 CAMLG GTF3C1 ANP32A RAB40A PACSIN1 TOPORS MEOX1 RUFY1 ZBTB45 CNTNAP5 OR4N4 CCDC25 JAZF1 AACS SMIM29 ACRV1 MVB12A DPH3 FAM167A HOXC11 RND2 C16orf54 PEDS1-UBE2V1 C18orf32 SPSB2 GTF2A1L MORC1 HMGN5 FBXL13 LIG3 KLHL26 PSMD12 FILIP1L AP4B1 CHM KLK13 TASL MCTP2 SAMD8 VPREB3 RPL27A TAF1 KIN SPTB CMKLR2 RANBP2 STON1 PDE1B STON1-GTF2A1L PITHD1 CDON SEC61G RBM47 UBQLN4 LYPD2 LRGUK MRPS18A PHF6 JAML STAG3 UBR1 NUMBL TRPV6 CIMAP1D BLVRA GPRIN1 BPY2B CFAP100 NTRK1 GJC1 ATP1A2 FER RS1 CPA3 TRMT2B CNPY3 IZUMO1 TTLL13 TUFT1 EPHB3 ADORA1 CEP250 CTBP2 IRGC ADAMTS9 MXD3 ATF3 RENBP MTCL3 SDCBP2 SCML1 IL17RD CWC15 PLPP1 PXDNL VSIR SENP2 IFNB1 GPR25 METTL2B CA8 PCBP2 EIF1B IP6K3 WDR55 NTNG1 TSC22D2 RSAD1 ENTPD7 CNFN CNN2 DIAPH2 CFAP263 SPATA6L HCFC1 GPRC5A TUBA1B KLHDC1 OR6K3 KLK8 TFF1 SLC35E2B HCCS TSR2 ERCC4 TMEM177 TTF1 LAMTOR2 APC ATP13A5 SLC37A3 DMPK AMH CEP128 BIRC7 AKAP8L NRP2 FOXRED1 JDP2 CPEB4 ESD NR1H4 PLXDC2 GMIP OR6K6 PAM SLC1A6 CYP2C8 MYL2 GPALPP1 ARHGEF9 TRIM45 LRRTM1 FANCD2 RAB29 MAGEC3 TXNDC2 ITGA3 MED23 BMP8A EMP3 NADSYN1 RRP36 FRAT2 ASB11 PLEKHG7 EEF1G YWHAG RELL2 GPBP1 E2F2 ZNF195 AKAP14 TAF1C HTR4 SLC20A2 ARG1 GPHB5 POMC FAM13B ORC3 CLDN2 FBXO46 SPINT2 CDC45 MATCAP2 BRINP2 FSIP2 DYNLT5 FRMD4A CLYBL BFSP2 SPAM1 RETREG3 NHS HSPA14 AP3D1 SH3RF1 EXOSC8 SLC25A20 CCNB3 LFNG TMEM37 NRROS CDC25B GDPD2 PLOD2 PARP8 APEX2 OXGR1 SSX4 MBD3 RNF11 DHX35 GRIK5 IQCC GBA1 KDM4D APLP1 PLCXD2 MFRP DARS1 MAGEA3 LCAT WDR64 RGS3 TMEM86B TTLL3 TIMP4 DLG3 PIGO SH2D2A HAUS3 YY2 SRGAP1 CENPI HS1BP3 MAGEB3 LILRA1 ESCO2 FBLN7 TNS3 EMC1 SLC3A1 IGFL2 PCBP4 BAX IGFL3 SEC31B CUEDC2 IQGAP1 STH DNAJC28 TBC1D2B PDCD2 TAF9 NCAPD3 UBE2D1 ODF2L RPL3 APOBEC3D KLHL15 LRCH2 SNAPC3 POMP ZDHHC4 C1QL4 IKZF1 DCLRE1B PCM1 HSD11B1L COQ7 FSD1L MRPS24 ATP5F1C CAMP DUT B3GALNT1 NYX GSN KRTAP5-8 ITK IFT80 ZFAND4 DUSP21 PNO1 TTYH2 MAL2 SNX31 CSNK1A1 PCYT1B DIPK2B L3MBTL4 ADGRE2 CRHR2 FAT4 SRPX2 USP49 ALS2 PFDN4 TMEM204 FUT2 SRP14 HECTD1 ELMO2 INTS8 FGD5 RTKN2 BEX2 PRKAG1 BCL6 SLC25A51 RGS10 GARIN6 ZNF764 GPR173 CRIPT ATP6V1B2 C5AR2 ENO1 SFN PTPN13 FGFR4 NACC1 CCZ1B CCDC34 ASXL2 COX6A1 MRPL28 BNC2 RAB3A FAM13C IBA57 TSPAN7 PPY LPGAT1 SH3BGRL MFSD8 NDUFV1 PPIF RADX CABCOCO1 KLF1 RAB40AL ARR3 GPKOW CDK8 SRPRA DHDDS TPRX1 RAB14 HMMR CACNA1F DDX53 PTPRS EIF2S2 SH3TC2 PHACTR2 LILRB1 VTI1B IFT140 INTS5 RBBP8NL ATP5PD SZT2 ABCG8 GM2A SMIM19 GPRASP3 SF3B4 GNG11 PFKFB1 FAM91A1 SLC7A3 BUD23 RALGAPB POT1 STX10 SSX5 AK5 PRPF40B NUDCD2 USP4 PKIB PKD2L2 GCDH GDPD1 RAX2 RLF MGST3 ATRN KLC3 ALKBH4 VDAC3 SYN2 TRAPPC9 POMT1 ADK ALG13 LMBR1 EXOC3 TAF9B PABPC4 G6PD HBM PPDPFL GOLIM4 CRBN CHRM5 ALMS1 USP43 PRKAA1 MPV17L GLT8D2 VAT1L MTRR RBP4 ADAMTSL1 NXF3 STEAP4 LILRB2 CUEDC1 ZNF92 PGK2 EGFR C2orf76 MYL6B ASTN1 GSTM2 RAD17 SRXN1 SNX32 P2RY6 PABPC3 SIGMAR1 BCORL1 XAGE1A LIPG FSIP1 TTC9B CCDC13 CXXC1 RAPGEF1 CEBPA HOXA2 ISL1 HOXA1 OR5B12 LYRM2 PITX1 RCVRN EHD3 HEYL TBC1D10A WASL CCHCR1 G3BP1 LAS1L SS18L2 SMPDL3A RBP7 FASTKD3 LEMD3 ZNF574 ALAD MAPK14 NOD1 DGAT2 PLAC8 SPOCK3 NDUFB10 APC2 ODAD1 TELO2 IL18BP NUP153 CDK5RAP3 CFL1 KLHDC7A GFRA3 TMEM214 YIPF4 PHF20L1 YIPF1 CSAG3 PIR IQGAP2 WNT8B ZNF609 AKR1A1 BBS9 ANO1 MROH9 GOPC NETO2 PRAMEF6 LST1 PGM2 ATP6V0A1 DPY19L3 PVRIG SNX16 ADAM33 NDUFAF4 PIN1 FGF10 SACK1D SPATA31E1 BAZ1A ZNF593 DDX41 HLTF DLD ARPC2 PDXP TAPBPL DNAJC13 SLC30A4 SLC22A17 SEMA4A USP26 FMR1 RBMY1D BCKDHB CALCOCO2 MON1B HSPH1 CSNK1E PLXND1 APOBEC3F NDUFA13 IGSF1 YJU2B FBXL18 DOLPP1 CPLX2 TMEM35A SRY SLC2A14 PCDH20 EFCAB5 RBMY1B RPL10L OSTM1 ADGRG1 SDS CHRNA2 OCRL LAG3 EXOC3L2 PSMD10 CHMP5 PIP5K1C TMEM236 ADRA1B RPA4 PCSK2 VPS35L AARS2 BPY2C KMT5C SPMIP3 ARPC4 SPSB1 SLC40A1 RGL3 CARMIL2 TCEAL1 METTL27 LMNB2 TCEAL2 ISCU MFAP3L KIF9 LYPLA2 SEZ6 TCF19 FEZF1 APOH GCNT2 FCHSD1 LRRTM4 NOP53 SCARA3 ZNF500 CATSPERG PPP1R12C ATE1 RAB7A PHB2 SUN3 COL12A1 CPSF4 SNTB2 PARD3 IKBKG NMNAT2 NLGN3 TRA2A LRRC61 ALKBH2 DCX ARMC10 FA2H GABBR1 CMPK2 ZYG11B SREK1 NAA10 RAB41 GNAQ MRPS30 GALNT8 TLR8 DAZ3 DUSP15 CTNNA1 HMGCL TSSK6 QNG1 RSBN1 MAGED1 SHD PRMT2 FIGLA ANAPC5 RBMY1A1 PTCD1 PROKR2 UBE2V1 ENOX2 BIRC5 ASB9 SMG1 THEMIS2 G3BP2 FIGNL1 SPPL2A NUFIP1 YTHDF3 B3GAT2 COMMD1 RIN1 ANKLE1 GPR39 NAT14 TCEAL8 MBD6 CSF1 ADGRG3 MECP2 DCLK1 EVA1C KCTD2 LEFTY2 PIGN GALNT10 THRAP3 RSPO2 NXT2 MPIG6B LILRB4 CMSS1 SMARCA1 RNF167 CHEK1 PXN GK2 PLPP4 TUT7 CHN1 GRN CCN1 PPP1R1A PFKM DDIT3 ZC3H15 TMEM134 PPP2R3B PPP1R17 PRKACB EMG1 CSMD1 TRNT1 APOE PRSS21 TMEM184C PPM1E ACBD7 GAD1 SMAD5 NGB ILF3 IL19 ATP8A1 TMEM229B LLGL1 C2CD2L SIGLEC10 RBMY1J PPP1R3F FAM47B STK11 SLC35A2 PDE3A ETV3L SPIB INTS15 CDC37 PTPN23 GPR21 BTG3 TEP1 ANLN COL23A1 KANK4 HLA-G LGR6 PHEX HOXC6 CST9 SPATA12 ITSN2 ZXDB ZNF335 AP1G2 OXCT1 PCGF3 UTY VSTM4 WFDC12 PIK3CB NES FOXJ2 TADA3 VCAN CGB5 GNG8 SLC25A37 MAP3K15 COA1 DCTN3 DDX27 POMGNT1 RABIF MRPL4 SEMA4G CFB RPL39 GABRA1 RPL36A FEZF2 TCL1A XAGE2 FAM156A MATK PPP2R1B TEKT5 EEIG2 BICD1 GABPB1 ARMCX2 MID1 ATPAF1 TJP3 STC2 TIMM23 IGBP1 FAM222A HAS2 PM20D2 ADAMTS16 HS6ST2 CALML4 PTPN7 ETV7 NUDT10 KIFC3 ACO2 OXNAD1 BSCL2 SH3TC1 BATF2
Column: 12864_2014_6396_MOESM24_ESM.xls-promoters_and_genes-symbol
Caption: present in Additional files 14, 15, 16, 17, 18, 19, 20, 21, 22, 23, **24**  Additional file 24: List of promoters and associated genes that are H3K9me3+ in fNSCs but not any type of BTSC (unique to fNSCs). (XLS 182 KB)

Genes (525): MXRA7 ZNF232 UBE2S HSD17B12 TCTN3 DCAF12L2 SPATA6 IL12A ZNF432 HDLBP LYG1 DNPEP ZNF32 LYG2 ZNF706 EPO TMEM267 PLSCR4 ZNF567 ZSCAN29 PRKN GNG2 MLC1 CHD5 RSU1 ZNF418 ADAMTSL3 SLC30A7 ZNF625 ZNF471 NT5C3A GAS1 HYAL1 HACD2 EIF5A2 LZTR1 TBCD CRY1 EXOC4 FBXL3 ZNF660 PLEKHA5 ZNF773 ZNF136 MAP4K5 SFT2D2 ZNF599 THEM4 NET1 ZNF100 TYMS DMRTA1 SLC25A40 ZNF337 CHFR KLHL27 CFAP20 EFCAB13 GABRQ DNAJC1 SPRY3 CMTM3 RIMS4 ZNF225 ZNF563 CCNT1 ZSCAN32 CHST15 RNF32 AIFM3 FSTL1 ZCWPW2 ZNF687 PTOV1 PACRG RPA2 MITD1 ZNF71 ZNF133 HHEX LIPT1 XIAP RTL5 SLC2A10 RAB4A ARL4A MSRB2 HIVEP3 USP46 ZNF189 COX10 URI1 PRDM2 C2orf15 ZNF226 CAND1 ZNF684 ZNF302 ZNF577 ZNF772 ZNF678 SNU13 COX8C EIF4E ZFAND2B CCS TMEM216 ZNF260 ZNF607 ZNFX1 PEG10 ITPKB PKDREJ CCDC15 MRPL30 MTMR1 SPARCL1 ZNF274 CLEC4M ZFP2 TMEM205 TCF12 XKRX ZNF8 SPIN3 TXNDC9 ZFP69B HSPA1A MXRA5 NRBP2 KDSR ZNF585B ZNF174 ZNF747 MORN5 MTHFS TDP2 NUB1 OS9 ZNF750 ZNF382 CMTR2 ZNF121 ADAR TEX9 RTF2 ZNF480 FBXO39 ZNF2 DHRS4L2 ZBTB21 SMAD1 ZNF235 CELF2 SH3YL1 KRABD3 TTI1 MNS1 ZNF256 SNCAIP BRD1 RASL11B EEPD1 MORC2 ZDHHC15 FBXO21 QKI ANAPC10 GPAM CCDC7 ZNF181 FLYWCH2 DDX24 MRPL50 ZNF180 CDK10 SLCO5A1 RSL24D1 VAMP7 RAD21 ZNF610 CLNS1A TENT2 KCNQ1 H4C8 WIPI2 ZNF439 ZNF701 ZNF808 TSGA10 P2RX2 ZNF91 FAAH ANKS6 RPIA SLC7A10 ZNF551 ZNF765 SKA1 PIGG TRIM25 ZNF417 THAP4 EIF2B2 SLC29A4 TTC38 PDE4B NDC1 BCR IFI27L1 ACP1 TDRD7 REV3L EXO5 ACOT13 ACTL8 ZNF300 RFC1 PFN2 EI24 ZC3H11D ZNF585A ZNF559 CCK ZNF222 ZNF501 PRKCB ZFP3 LRRC8B TSPAN14 ERCC8 ZMYM6 ZNF85 KDM3A BTBD7 ARB2A NDUFA8 ZNF529 LIX1L TMEM14C LACTB ZNF605 ZNF569 SH3BP2 ZNF614 BACH1 DHX57 ORC5 MSRA TAF7 THNSL1 FMC1 ZNF544 PCDHB16 ZNF708 ZNF502 RFX5 ZNF160 ZNF10 AGPAT5 RGL1 PRKACB KCNC3 FMR1NB RNF168 CHCHD6 ZNF266 ZFP28 THBS2 ZNF766 ANKRD34A ZNF132 ZFP30 ZFP42 PIGZ HEXD PJA1 ZNF26 SLC15A1 EFCAB11 ABCC11 KLHL28 ZNF616 PPIG BCL7A ZNF528 GUCY2D EDRF1 JUN MAN2A1 TUBGCP4 SEC62 EMC7 JRKL RPL39L NRG1 GGCT ZNF83 ZNF221 ZNF264 ZNF284 CEP170B MRFAP1L1 LPAR6 CHIC1 LONP2 ERICH1 KXD1 GNG5 TEX10 GALNT2 THNSL2 IFIT2 C1QA BNIP3L UCHL5 BLOC1S4 UNC79 COMMD5 CACNG6 KIFAP3 REEP1 ZNF420 ZFP14 NANP CCDC87 MGLL PI4K2B RAB39B USF1 LRIF1 RANBP17 CANT1 NDUFAF2 EYA2 RNGTT PTPRG CRYZ ENOSF1 PGBD4 MRFAP1 THAP5 ZNF140 FBXW7 SEC22A ZNF253 OXA1L ZNF566 ZNF429 ZNF12 TRAF6 WNT7B COL4A3 ZNF33A CUL2 SQLE ZNF77 SSX2IP NTRK2 H4C12 RTCA KIF12 TMEM171 ZNF776 ZNF699 FANK1 MSL2 RLIG1 SUMO3 ZNF416 LRRC34 MVB12B ZNF211 MYADM ZNF329 ZNF134 ZNF350 ZFP37 LSS DTWD1 FAM174A TATDN2 PPARG GRB10 ZNF155 ZNF14 NCAPG2 GUSB RAPH1 CALN1 LY6H SPICE1 RDH14 NPTX2 GTF2E1 BOK RPS6KC1 RO60 RABL3 ZNF227 ZNF606 PRDX6 ANKRD28 ZNF597 PDCD7 IMPDH1 KCNG2 APOL2 MLLT1 ZNF667 ZNF790 PRKAR1B MAGED4B M6PR C1orf159 ATG4B DEK LIAT1 YPEL3 ALDH1L2 NUP58 IFT27 ENHO ZNF440 NDUFA12 DPP4 ZNF571 KLHL7 RGS6 KIAA1143 ZMYM2 ZNF596 MRPS33 ASTN2 FAM184A DBNDD2 IFRD2 TPM1 EXTL2 EMB MFF KPNA4 ZNF714 ZIK1 INTS6 HHAT ZFP69 ZNF345 DHRS4 RPL34 ZNF546 ESR2 ZNF7 TRPM3 SETD9 FBXL4 CCDC102B CFAP43 DCAF17 ZNF512 DNAJC3 TDP1 C1orf52 ZNF230 SLC9A7 RCAN1 ZNF573 IFT88 ZNF718 ABCE1 ZC4H2 FRG1 WNT7A ZNF649 ZNF34 FNDC3A SLC44A3 B4GALNT2 ZNF691 ZNF135 PDE7A ZNF28 TRIM71 RMDN1 MFAP3L NDUFS4 ZNF615 DDX27 CCDC82 ZNF35 ENKUR TUBA8 UGDH TOX2 NME7 ZNF793 CALM3 ZSCAN5A ZNF354B ZNF572 CDCP1 ZNF268 ZNF107 MAEA ZNF675 SCUBE1 POLR3GL ZNF200 HSD17B4 LYVE1 ZNF93 COL4A4 BTAF1 ZNF493 ZNF565 ZNF141 CLIC5 CPNE3 PCDHB8 RBM33 ZNF613 MTRF1 NUDT11 ZNF670 GORASP2
Column: 12864_2014_6396_MOESM42_ESM.xls-promoters_and_genes-symbol
Caption: Detailed lists are presented in Additional files 35, 36, 37, 38, 39, 40, 41, **42**  Additional file 42: List of bivalent promoters and associated genes (H3K4me3+/H3K9me3+) in B73 cells. (XLS 84 KB)

Genes (19): MICAL2 LSMEM2 CDKN2A CYYR1 TACC2 TTLL11 GRHL2 SNED1 TRPV4 SLC8B1 PFN3 LYPD5 SPOCD1 PLA2R1 HOXD9 NOL4L SDC4 EPCAM STOM
Column: 12864_2014_6396_MOESM54_ESM.xls-fNSCgain_BTSCnot_K4K27_promoonl-C10orf82
Caption: 50 and 51. Other bivalent promoter analyses are presented in Additional files 52, 53, **54**  Additional file 54: List of bivalent promoters and associated genes (H3K4me3+/H3K27me3+) in fNSCs and not bivalent in any BTSC. (XLS 18 KB)

Genes (21): BICDL1 SNRNP70 SLC6A5 MTM1 BANK1 DOCK11 ALX4 ATP2B3 NDN DGKK LY6D TRIM58 HOXD9 CACNA1A C1orf87 CKM CPZ HTRA4 ZIC3 MATK DLG3
Column: 12864_2014_6396_MOESM56_ESM.xls-fNSCbivalent_BTSCnot_K4K9_promo-GAD2
Caption: 51. Other bivalent promoter analyses are presented in Additional files 52, 53, 54, 55, **56**  Additional file 56: List of bivalent promoters and associated genes (H3K4me3+/H3K9me3+) in fNSCs and not bivalent in any BTSC. (XLS 18 KB)

Genes (2280): KRT36 PRDM14 KRT75 KRTAP9-3 ELAVL2 DYNLL2 SLC22A12 CD55 NRG4 OR7C1 MICU3 CELF4 IFNA2 CACNA1E P2RX2 FILIP1 ZIC5 CNTNAP4 TAC3 TMTC2 OR13A1 NCR2 TMPRSS4 TIMP4 TBX21 KRTAP4-4 IL12B CCR3 FBXO27 OR52K1 PI3 EFEMP1 UROC1 STMN2 CTSH HTR4 PGBD3 SH3GL2 SLFN13 RNF183 CFAP20DC SPATS1 TAFA2 B4GALNT2 LRRC31 GPR85 BMP4 CLIC5 STX11 UBQLN3 RCSD1 C1QB ZBTB32 WFS1 TLL1 SFRP2 AHSP SLC7A10 CST9L DAGLA GLI1 OR2B11 PCSK9 TBC1D3B KRTAP13-4 ATP6V1C2 XAGE1B KCNS3 ROR2 ANKS4B MC3R TRAF3IP3 JAKMIP1 CD300C VAC14 ESRRG ADGRG5 NKX2-3 CHMP4C LCN1 CNTNAP5 GRM1 NCCRP1 EGFL6 PODXL2 CCDC38 KCNQ1 GALNT18 POU4F1 LHX3 PITPNM1 NRXN3 DEFB106B PAX7 HOXC12 AXDND1 DEFA4 OR5A1 EVX1 ATP1A3 OR8D2 FBXO21 CPLX2 ARL14EP NOX5 SLC17A8 RAMAC MGST1 RBP4 PADI6 NUP210L TCF15 PAX5 GATA3 CACNG3 MYRIP CR2 OR52I2 OCA2 KRT18 CXCL14 FBXO47 ATP4A CDX2 WNT4 HTR3E WNT3A TNFRSF21 SDR16C5 GAPT GABARAPL2 ENPEP PTGER3 PTPRU LSR ZBED4 SCGB1D2 HPSE2 CEACAM21 CALCA VPS50 CBLL1 IL33R ADAMTS19 NACA2 FPR1 RNASE2 EIF3M EIF3F BCL11B PPBP CYP2A13 ISL1 PIK3R5 SLITRK1 CCNA1 DEFA3 DYNLRB2 NPY1R MAP3K19 SFTPA1 LYPD4 TMEM185A TCHHL1 VEGFC CCR8 SHE OR4D9 CLC GLP1R WFDC8 PTPN3 HOXB6 KRT6C IL18RAP CCL13 AK5 TRAPPC5 CRHR1 DACH2 KLK14 TNMD MMD PLA2G7 TPST2 LHX5 PIGR PRR15L CCR5 POU2F3 INSRR DEFB1 KRTAP24-1 KRT72 GJB2 TMPRSS6 H2BW2 VWA2 SYCE1 OR13D1 CELF3 SPIB GGT6 MRGPRX4 CCK OPALIN VMA12 ADAM23 FOXN4 CIB4 CPNE4 SUSD4 SLC7A8 DNAL4 TSBP1 TRH FAM43B ADCY4 OR2Y1 OR10V1 BDKRB1 MYH4 CD3G TEX101 MYO18B SFTPB ALKAL1 FAM163A SLC17A6 XCR1 PCGF1 CSNK2A2 XAGE5 CHP2 HLA-C HCK KRT2 NPHS1 ELOVL7 DEFB106A GUCY2D LRFN5 PTH2 TMOD2 SEC14L3 ULBP1 PKD2L1 LILRB3 PLCB2 DNAJC5B KRTAP5-10 CHRNB2 SERTAD4 PLXDC2 ZNF519 TEKT3 CCDC141 TGM7 CPZ CCDC102A PDE1C EDAR HS3ST6 LRRC32 NXPH2 SLPI MPZL2 HBM FOSB MEX3B KRTAP1-3 DMRTC2 SV2B XAGE3 IL9 PTH2R ZPBP OTOP1 KRTAP5-2 OR1J2 BARX2 COLEC12 HLA-DOA ALDH2 IL27 KCNA5 OTOP3 CDH22 NELL1 BDKRB2 CYS1 ALKBH3 MT1B PTPN5 ADGRD1 ELMO1 CAPN13 CCL11 TRIM72 SIGLEC8 NPR3 RAG1 KRT28 WFDC12 ZNF662 WNT7A GHRHR OR1I1 FOXC2 CLSTN2 TIMP3 DEFB132 CNTN5 WNT16 GJA10 CFAP299 IFNL1 ROPN1B SH3GL3 RDH12 FBXW8 CALHM5 FIGLA PTPRR RAC2 GPR101 SRP68 PYCARD PRRG1 IL36A STEAP2 SENP7 SPIC SYT13 STARD5 JCHAIN B3GNT3 STRBP AGAP4 SATB1 GDAP1L1 ANKH GSTP1 OR51E1 MTIF3 OR6C70 RASGRP4 IKZF3 IGSF9 OR1G1 COX6B2 INSIG2 KCNA10 ZNF746 IHH CACNA2D3 GOT2 GLB1L2 CRMP1 FGD5 SLC7A14 SLC22A3 OR4F3 KRTAP5-6 PAX2 GNAL OLFML2B GJB3 BRS3 SLC6A3 ZNF672 RXFP2 CCR7 CRHR2 GDF10 DSP KLK8 IRS4 HIGD1A CHST8 MMP9 ACTN3 PDE11A COL4A4 GCNT3 WNT7B ACTC1 WNT6 YIF1B CCL21 CALML5 SLC8A3 GPX5 TAGAP NHERF4 PDE4B PNPLA5 OR6C74 GPC5 GRIK5 SPSB4 VSX2 CD48 GLYAT DNAJB8 DNAH7 OR6B2 NPFFR1 NKX2-1 CLUL1 APEX2 TTBK1 VWA5A MAL ALG14 SLC8A1 PGS1 TSPAN2 JAML VSTM2A ALDH3B2 GML BEST2 PDRG1 ARHGAP6 ALG1 ACSM3 RUFY4 SLURP1 GPR83 EN2 CIDEA SPAG11A LYPD6B OR8A1 CTSG SLC12A5 GRIN1 RNF43 ATOH1 SBF1 EXPH5 KRTAP5-11 FCGBP C1QL2 BPIFA3 FAM171A2 EXOC3L2 PROKR2 TRNP1 TMC5 HCRTR1 OTOP2 SLC6A12 NEUROD6 PSMC2 SLC30A8 AMPD1 FYB1 HOXC13 SPESP1 CLDN7 TBC1D3C KCNA4 RIPK3 GADD45G KCNA6 TACR3 LHX6 CCDC170 MT1F ARID3C C8orf34 REEP1 FEV C1QL3 PDZD2 XG KCNH6 MB21D2 ITGAM ACKR1 ACTL6B VIPR2 SOX7 C10orf71 OTC PITX2 SPINT1 SLC18A2 GPR68 DUOXA1 CPN1 LECT2 IL19 TLX3 HNF1B GRM7 GABRA2 KRTAP13-1 CYP11A1 KLK15 ABO KMT5C TMEM109 GABRG1 HS3ST3B1 KRTAP10-12 GZMK LHX1 PFKM WNT8B CACNA1D GATA5 ST8SIA4 CFB POU4F3 OLFM4 SLC6A20 FAM167A PCK1 SYT2 GFRA4 DNAH3 MRGPRX2 MET LILRA4 H2BW1 KRTAP3-2 SMC1B MMP13 GRK3 AVPR1A GRID2 FGA ZPBP2 WFDC10A OR56A1 ENHO ITGB4 OR8B4 HTR6 CNTN2 AFP FOLR3 GOLGA8G EVI5L ROPN1 UMPS CCDC14 SLC22A2 NCKAP1L NLRP14 MYF5 DUSP22 FAM24B OR51D1 OR1N2 FLI1 ABCG1 GHSR CLEC6A ARHGAP9 OR2AT4 RIMBP2 H2BC1 MAP7 PIP5K1B TAS1R2 COX7C SFTPD CPAMD8 GPR78 PRLHR SYT9 C1QC ANKRD35 KRT19 KNDC1 GRK1 OR52B2 SACK1C NLRP2 RAX FLT1 CXCL1 DENND2C STXBP6 WFDC13 GFI1 CHODL BIRC7 AARS2 PGR GDPD4 HOXB2 GRM4 KRTAP10-10 SOX14 HOXB1 CALB1 HAPLN4 SERPINB13 SLC6A17 OPRD1 MED30 OR6M1 VIPR1 PRDM8 SERPINA6 IL17A JAM3 VGF ESX1 PHGDH SYT6 CDA NXPH4 SORCS2 FGF5 KIF1A SACK1B SORCS3 METTL22 BET1 OR7G1 IL36G BDNF IL22 KRT33B DNAI3 FOXL1 UBL4B DAB1 CNTN6 SMCO4 RASSF6 RELN UBE2E2 UTP20 ALX1 PLAG1 QRFPR DUSP3 PTPN20 F5 ISOC1 CHRNA2 KRTAP10-6 CR1 TSPAN33 ASCL4 MMP28 TCEAL8 IL21R NPPB SMARCA2 EREG EDA GATA2 FIBCD1 DGKG CARTPT MCF2 COMP TRIM67 SCUBE3 SCRN2 CCR2 NR1H4 GSG1L COL13A1 VSTM2L EMILIN2 SNAI3 MYL1 FKBP1A SCP2D1 FGFRL1 CCDC185 NKX3-1 VAT1L EPPIN ANO1 COL21A1 QSOX2 GPRC5C SKAP1 LILRB2 MDFIC SPINK4 PLCG2 BCKDHB GNAS TCL1B GATA1 EPB41L4A FOXD4L3 GALNT9 MAPKAPK2 DOCK2 VSNL1 CCKBR CFAP74 MARCO CALCR SYNPR LTF EGFLAM DUSP9 CD244 KRTAP10-1 CD40 CXCL5 OR4D1 ABLIM3 TRIM54 LBX1 LCK SCN4B ANOS1 MRPS33 PITRM1 PFKFB1 PRPF19 TMEM176B F11R CXCR2 TMEM163 ITGA5 YPEL5 POGZ ANKRD34B OBP2A ZBTB33 SLC5A7 LCE5A CNGA1 CMIP RSPO4 DNAH9 HRH3 TERF1 KRTAP4-2 DAD1 LRRTM1 CYP26A1 PRDM12 FH KRT24 WFDC9 WNT5A FAM174B ASIC2 PRDM4 HLA-B ADRA2A NIPAL1 BARX1 DGKK DEFA5 SCN5A IL26 ANKS1B ZBED2 OR4D10 MPHOSPH6 RAB3C HS1BP3 PRR30 OR10H1 CD8B PTPRO KCNC3 SH2D3A PES1 TCAIM OR1M1 VPS13C VSIG2 SACK1G TAS2R39 PABIR1 ATG9B FCRL3 TIMP1 HTR1B CXCL13 CD52 EEF2KMT ELL2 LRRC18 KRTAP5-9 MYT1L A4GALT GDA OAT RNF39 SYNE1 DMBT1 INSM2 FCN1 PIK3CG TRPM3 FBXO25 CELA3A RAB11FIP1 BAD FGF19 IL36B OR1A2 MTUS1 PDE10A ITGA9 WHRN SIDT1 KLRG2 SLC26A5 GPRIN3 ERO1B SLFN11 TPD52L2 TES CCL15 DPEP3 OXGR1 TAFA4 ALPI GDF2 ALB OR8D1 POU4F2 FFAR1 LRRC26 KCNK12 KCNV1 VWA5B1 FXYD1 CSF3R NSG1 CLVS1 PCSK1 HOXB8 KRT17 SLC24A4 ADGRE3 SLC5A8 FAM78A ST14 TCP10L GTSF1 SLC17A4 VTN SLC27A6 PDZD8 OR10A3 SPX MYL2 SLC34A1 PIEZO2 GNB2 CAMSAP3 ZDHHC2 TCEAL6 SHISA2 GUCY1A1 GPR87 RNF152 EPHB2 FYCO1 ABCG4 MPP7 SYT5 GALR2 NEUROG2 TSPAN12 PAK5 ABTB2 IFNA6 UTF1 AKR1C1 GREM2 TBATA BMP3 ABHD16B SRD5A2 POU2F2 OLFM3 MAN1A1 SNURF KRTAP23-1 TRPA1 RIPK4 OR6A2 DDIT4L SNCA ZNF185 KRT20 TREM2 SLC2A9 SPDL1 ACR VPREB1 PATE1 NR3C2 MECOM FGF4 DBH WNT9B FADS6 CEACAM5 CEP162 OR2AG2 LAYN C1QA SCGB3A2 OLFM1 FOXA2 ENPP2 SUN3 FSTL3 OBP2B SLC38A4 CCL1 OPN5 EPS8L1 RARRES2 TRPC4 RBM19 CCBE1 GUCA2B SSTR2 PGLYRP4 TNFRSF11A PYDC1 ARHGEF5 TLR5 ZBTB16 GALNT14 ANO2 APOB FMNL3 CPLX3 CRBN CFAP58 OR1F1 SCN3B SLC1A6 DACT2 LSP1 ACO1 SHH ENPP4 ST6GAL2 KCNS2 CDH23 PPP1R1A ZNF536 TRIM29 AMIGO2 LMAN1 BTC CGB7 CHRM2 ATP8A2 KRTAP10-9 EBAG9 FFAR4 DAPK1 DUOX1 FFAR2 LTO1 CYP11B2 IL2RG RET KCNA7 KRT25 PRKAG2 MON1B EGR4 REN FRMPD1 CLEC11A APLP1 COL1A1 RFPL2 ALX4 SIGLEC12 VDR USP6 SIRPG IL10 RXFP3 EDARADD SLC44A5 CDH13 KIF19 CD300LF PKHD1L1 CACNA1B BTNL3 FUT3 KLF14 CYP3A43 FOXS1 MAGEA1 GHRH FAM180A P2RY12 CCDC73 DMKN IL1RN CD96 LMO3 ZNF574 IRX6 CALHM6 ADRA2B CA10 CDK2AP2 OR1J1 MLN CCL7 OR6B1 KDF1 ABCB1 NEUROG3 SLIT2 ST6GALNAC5 GLS2 CTNNBL1 GOLGA7B RGS4 CYP2A7 DUSP23 PVALB COL5A3 ICOSLG ENPP5 NDST3 CNTN4 AVPR1B MCTP2 SRRM4 CDH8 TSLP MYH2 IL11 MCOLN3 CNGA2 RUNX3 CBLN1 C12orf42 IRF8 MYO1D SH3RF2 BRINP2 TBC1D1 ESS2 CSTF2T MED12L HNF4A CXCL3 FFAR3 CATSPERG BBC3 SYT15 DPYSL4 GIP GABRA1 CDC42EP5 DEFB126 FOXP1 HSD17B2 RTKN2 MED7 FMNL1 KRTAP10-8 CMTM8 SLC31A2 PRR15 MMP25 CPED1 UGT3A1 ITGAD THBD KIRREL3 ADM2 RICTOR PRMT8 PARM1 HBA1 DUOXA2 COX11 WNT10B SLC6A15 FSTL4 CYP4F22 F13A1 FGFBP1 EOMES ADAM21 KCNK3 CHCHD7 CYP3A4 SLFN5 SIRPB1 CEBPE KLK9 OR4D6 PDE4D TRPC7 CCDC85A PPP1R12C C9orf152 EPB42 BPIFA1 CXCR6 H2AC1 THSD4 SST XAGE2 CYFIP2 LRFN2 CD177 BAIAP2L1 ARHGAP29 PROK1 FAM187B RDH13 FOXB1 EPHA7 GIMAP4 LONRF3 TMEM65 PRPF40B ASTN2 TMEM266 TBX3 CFD KLK1 CFTR FANCL OR10C1 SLC36A2 KRTAP10-3 GPR171 GPR17 NAP1L3 ADAMDEC1 FEZF2 FGF3 ADRA1B POMC HCAR3 BRD3 C5AR1 NPAS4 PRG3 CNTNAP2 KRT86 LIMS2 TSLIG3B HRG KRT79 KRT27 MYO1F AGXT NTNG2 PDX1 EBF2 SEMG2 HSD11B1 GUCA1A EPB41L4B TMEM215 SLC5A10 OR56B1 SRXN1 KCNB2 INSL4 FOXE1 KRT33A SLC6A19 CSMD3 PSMB2 KLK2 PTGIS ROBO3 MECP2 SNRPN TFAP2D MEP1A EPX CLK3 LAD1 ANTXR2 SOX17 AMDHD1 FCRL6 CYP2A6 TLX1 POLDIP2 LRRC36 ADAMTS8 OR6S1 TMEM38B COL6A5 CYP2S1 PANX2 LRRC7 SFTPA2 FEZF1 TMED9 KCNQ3 IGSF1 NPHS2 PARVG PYY SLC9A2 KRTAP10-4 WDR86 KCTD16 ADAM30 CFAP46 SBSPON RASSF9 KASH5 PRLR PRSS16 SPTLC3 RYR2 LHX8 BTNL2 MAGEA8 SP7 TRIM31 UBXN11 SEMA3F SNRNP48 S100A8 KCNT1 NPY2R IL24 PRSS22 CD300LB COL27A1 GPR149 NALF1 EIF4E3 CEACAM7 AGXT2 CRYGN PDE5A EXT2 NLRP10 CST11 TASOR SYMPK KRT4 OR52K2 NIPSNAP3A EBF1 SYN1 CCL4 RCAN2 HOXB9 CLEC3A CABP7 CADPS COL24A1 AQP12A GIMAP8 MPO SMCP NCAM2 KRT16 LHFPL4 DNAJC5G KCNK10 ERICH1 HAND1 FGF10 RBM46 EPHA8 KCNK16 ACTR5 UNC5B CLCNKB FCAMR ACSF3 UCN3 CCDC42 RECQL HMX2 UNC45B LCE1A IKZF1 PAX1 CNGA4 CIMIP4 CBLN2 IGF2R TRHDE PNLIPRP2 FGF9 MT1H SDR9C7 HLX SH3BGRL2 MFAP2 CEACAM4 PHACTR3 TNFAIP1 SRFBP1 SCGB2A1 NEUROD4 PF4V1 CCM2L APCDD1L C4BPB GIPC2 KRTAP5-4 SAMD11 LCE2B DNPH1 AP1M2 EMX1 XAGE1A MOS HRK FGB MSRB3 PTGDR ERCC6 CUX2 PGC ZNF521 EHD3 GLT8D2 LYNX1 C1QTNF1 RAI2 TSPAN18 MCTP1 LY9 SSX2 NAP1L2 CHD5 KRTAP12-1 ALOX15B S100A10 LIN28A GPR4 NLRP3 DUOX2 HTR3C NDE1 CRX IGFN1 CD22 HOXB5 OR2A7 APLNR DENND1C DSCAML1 GIMAP7 PTTG1IP JPH3 HTR7 KRT6A SYT10 CHRDL2 PDE3A CYP4F2 KCNIP4 CABP1 PCDH20 KRTAP12-3 PAQR5 DACH1 PLPP2 SPTB C16orf89 CACNG2 MSX2 PDGFRL CSNK2A3 MAG ANGPT4 PRG2 CYP4X1 KRTAP25-1 RBP5 PPP4R4 EDN3 RPS6KA2 SLAMF9 AIM2 OR2A42 LZTFL1 LRTM1 PROP1 DMRT1 IL17F CNNM1 STAC MS4A15 ZP2 HYDIN NHLH2 SBSN PINX1 ARHGAP44 GABRD ING3 NME9 SIX3 PROKR1 CD34 OR8B8 XKR7 TTLL6 FSTL5 MMP24 FAM133A CBLN4 DOCK8 GLO1 HS3ST1 FLT3 SFRP1 TMEM92 LRP2 EFCAB3 HBQ1 AMPD3 RNASE10 OR2AG1 ACVR1B CBFA2T3 TMEM200A CLEC1B KRT14 PRKCZ ASAH2 KLK13 CCDC66 FGF14 HMGN5 ZFHX3 ATG14 HLF TAFA1 HPCA GINS3 CCDC3 GBA3 GPR139 KCNC2 HLA-DQA2 TFF1 OR4F21 DAW1 CASP14 NTSR1 CHRFAM7A SCNN1G SERINC2 KCNG1 DLL4 KANK4 CALHM4 CHRNA4 FOXA3 KLK7 AATF TM4SF5 PEX5L GFRA1 PDE1B KRTAP10-7 SLC17A1 CLSTN3 DEFB128 FYRD1 KCNK13 GABBR2 FRMD4A CCL8 CD300A MMP3 RPL29 ABTB3 PRKCB KRT6B KDR CHAT CPXM2 MS4A8 SIX2 RBP3 ABCC5 RIPPLY2 PFKFB3 TMED3 VSIG1 CD53 CCL3L1 TRIM17 SERPINB5 SIGLEC6 MOCS1 TAS1R1 CLEC4G PRAC1 C8A SPAG6 C1orf159 COL12A1 ARMC8 TEKT1 DDX52 MSI1 MSMB SAA2 PAX4 SULT2A1 LMX1B OR7A17 DCHS2 RAB37 GPX8 ASTN1 SPINK1 PAX9 TAL1 MRPS22 CNTN1 SELE DNASE1L3 TWIST1 FASTKD2 KCNJ3 FAM91A1 KCNJ1 BARHL1 CEACAM6 UGT3A2 KRT23 DKK2 HTR3A TMPRSS3 PSD2 CAMK1G FCMR SFTPC TNFRSF8 REG4 TCEAL5 RYR1 MAS1 ESM1 CCL3 SLAMF8 OCLN FGF20 PROK2 GRIN3B DLX4 CCL3L3 NPNT CMA1 TFF2 ESRP1 GABRA4 SLC14A1 TMEM59L CRYBA2 PTPRN TBC1D3G BCL11A KRTAP10-11 PTER SLC36A3 RNASE12 TAT RNF32 CGREF1 EDIL3 FOXB2 OLIG3 ARHGAP8 RALGAPB CD69 BMP1 C4BPA DEFB134 MRGPRX1 DOCK3 ONECUT1 FCER1A FAM111B HBZ SCGB1D1 ASIC3 SYT3 HTR1E TRPC5 NOG GUK1 PAEP CDH18 HYLS1 KRT5 OR10P1 CDK5R2 LRTM2 KCNK6 EFNA3 TGM5 GRAP2 TUBA4A HAS1 RUNX1T1 FAM216B SNTG2 SCGN KRTAP4-5 JADE2 EPHA10 TRIM63 ASPHD2 NMNAT2 PHOX2A KRT34 SIGLEC7 C11orf87 KCNN1 H2AC25 SIRPD KLK10 BUB3 IQCF2 FRAS1 HSD11B2 CBX7 RGPD5 ITGA8 OTOS DYSF WNT11 SGO2 LPO DEFB107A TBX1 FCRL4 ALOX12B HOXB13 KCNK4 ATP8B2 MME NLE1 ARHGEF7 ZNF804B FXYD5 BHLHE41 CXCL6 CNFN DNAH12 STYK1 KRTAP12-4 C2CD4A OR1N1 MAPRE3 LRRC71 NOS1 CX3CR1 KLK6 IL17RD FAM81A FCN2 IL4R ADGRG2 ENTHD1 RASGEF1A ACVR1C NGF GNAO1 ERI2 SYT14 GLIS1 FZD10 MPZL3 SERPING1 KIT ACAN PPP3R2 PPFIA2 ANK3 PLXNA4 B3GNT5 AMN TRIM10 FAM3B TNF ZNF322 FNDC1 CCDC60 RIBC2 TJP3 PRPF18 GSX1 ABCB8 CD5L CALB2 RDH8 CCL4L1 KLF8 OTULINL KIAA1217 CEACAM3 KIRREL1 CD24 FPR2 ALMS1 FXYD7 KCNJ5 UNC5A KRTAP13-2 ITIH5 IGF2BP1 SOWAHB STT3B EPHB6 GOLT1A SULF1 FOXE3 CYP2B6 TMEM97 IFT54 CRH IGFL2 SLC24A2 ELOVL4 LRIT2 MYOCD MTMR6 CCL18 OR2W1 ASCL2 MINDY3 RAD21 NPPC TENT5C KRTAP13-3 ZNF215 GARIN6 NXF2 RASGEF1B HTR2C GLYATL1 GPR32 CEACAM8 SLC32A1 KRTAP8-1 PAPPA MPP2 CCL16 MLPH CNRIP1 IGFL3 CALY LRRC38 VGLL2 OR56A3 IRF4 BLK OR52M1 NALF2 CDON DAAM2 FLT4 OR1J4 NPFFR2 KCNAB1 GPR137 CCRL2 OR3A1 KLK4 MECR SYCP1 RFX6 ATP12A GGTLC2 PLG OR5K2 HELT LYSMD2 GRM8 PRAME PSMD3 ZNF202 FGF17 RALYL CRTAC1 CCR9 NKX2-8 KLK3 EXOC7 LGI3 CMTM4 OVOL2 ATP5MJ CD3D SNCB DENND2D KISS1 DGKI MBIP FIGNL1 DLG3 CD3E PPARG C5orf46 CCL14 IL5RA CYP2F1 OVOL1 ZNF484 KRT37 PDE4C FRK MYO5B CHRNA7 RSPO3 SERPINB12 MAST4 SLC46A1 STUM BTNL9 GRB7 SSTR1 CAPSL PRKAA2 ZDHHC24 SLITRK5 EDNRA GNL2 LRRC55 ITGB2 KCTD8 LILRA5 C10orf53 PTPRB SLC39A3 DNAH17 PCSK2 KRT26 CRABP1 RDM1 CREG2 DMBX1 CRLF1 CCDC198 ZNF280A CCDC93 KCNK15 KRT9 CCDC178 GAD2 MOBP MYH8 KIRREL2 ABI3 CYP2E1 NTF4 TMEM74 CSF2RB OR5P3 ITGAX BPIFC ERCC4 COL9A1 PRLH SEC62 HOXB3 PLCL1 RNASE3 KRT3 CHST15 CRISP2 RGS3 TCEAL2 BCL2L11 ABHD4 KRT13 CFC1 CA7 NOX1 BMP6 SCRT2 CYP11B1 HEPACAM2 HLA-G OR2F1 DEFA1 TMEM45B BMI1 TEKT4 EPO FCRL5 SEBOX BNC1 ESR1 SLC60A1 HRH2 YBX3 RBM11 TLX2 ALDH1A2 CRYBB2 FAM171A1 CRYM TBX20 HAO2 SYNPO2 WNT2 GP2 ASB10 DBX1 KCNK1 TAS2R40 TNFSF15 MYOD1 DKK1 TNNT1 LILRB5 GJD2 TREML2 MKX GABRB1 SYN2 TMEM52B PKP2 LAIR2 MT1A TMEM74B NRG3 ERC2 ZNF624 DRD1 SLC17A7 HPCAL4 BHLHE23 DCC PEBP4 PPP5C RAB6B CD33 GBP4 NEFH TNFSF8 RSPH1 IL38 SIGLEC5 ATF3 ITK BSND CSTF2 NAALAD2 SLC26A3 TMPRSS2 ADA KCNH5 IQSEC3 IVL TDRD9 CYP4F11 CDH7 SPAG11B UPK3A BICDL1 FOXQ1 MYH11 RASL10A GPC3 TACR1 IFTAP SKOR1 GNGT2 C1orf116 CD163L1 PLEKHA6 ZDHHC7 EFNB1 OR2V2 GJB6 FOXP2 S100A7 KRT74 GLRX3 DPYS VSX1 RSPO2 OLR1 LILRA3 SPINK14 BNC2 CHGB LY6H TGFBR2 KLK11 DAB2 ADAMTS12 PAPPA2 SAMD12 WFDC6 GIMAP1 FOLR2 OR2D3 RETN ZNF683 ZACN SVOP MFAP5 IL10RA PNMA3 KRTAP15-1 SEMG1 CFAP65 PPP2R2C SLC5A5 KCNK17 PDYN GPATCH2L ALKAL2 TMCO5A FAM20A AMTN ALOX15 ZNF385B CGA TPH2 CUX1 TMEM125 GRP CACNA2D2 OR6T1 C3orf22 FOXF2 PRSS33 CASR KCNA1 ZNF223 ADRB2 KRTAP12-2 PTF1A SLC6A7 ESRRB UCP1 DMRT3 SLC6A2 DNAH8 SACK1H MYH13 S100A11 KREMEN2 TMEM179 DIRAS2 COL14A1 OR6X1 FAM135B SCGB3A1 SLC9A3 SPOCK3 MAP6 SLC30A3 ITIH2 TEX47 PTGER4 EMX2 TDRD10 NEUROD2 PWWP3B CPLX4 GDF7 KRT7 RPS19 EPHA5 SCAND3 SOHLH1 GCKR FRMPD4 DEFB136 NTN4 ZNF133 ADAMTS2 FGF12 MMP1 FOXL2 SERPINA11 TXNDC5 AMER3 S100A9 ZW10 MYOM2 RNF150 RHAG KRT40 FBLN5 SLC6A5 SLIT3 PGAM1 MYO10 CRYBG2 SLC35B4 CYTH4 TRIM40 GJA5 NFE2 KRTDAP SCUBE1 BIN1 FCRL1 RAB6C CACNA1A KRT77 KRTAP10-5 MCEMP1 PHACTR1 KCTD18 IGFL1 MAFB AP2B1 DLX3 KRT78 HTR3D ENTREP1 STAB2 OPRK1 ERG STX7 ESAM PRAP1 DEFB127 KCNB1 CYP24A1 CDH15 KRTAP3-3 PYROXD1 P2RY14 PDE6C RP1L1 CLEC7A GDF6 GNG13 SLAMF1 KRT12 PLCXD3 LYZL6 KRTAP21-1 GATA4 CHRNA3 RRBP1 VAV1 KMO MYH1 KRTAP10-2 ST8SIA2 KLC3 ZNF280B NSFL1C BCAS2 COL4A3 KBTBD8 FAM241B CLDN9 SAA4 CLCA1 IL36RN OR2B2 HS3ST4 PRSS3 NDRG4 BHLHE22 YIPF7 PRDM7 YPEL4 SP6 GRIN3A OR4D2 HCN4 MAGEA11 OR7A10 CHST1 TMEM130 HTR3B TFPI2 ADGRL2 RNF111 WFDC10B RNASE9 OR2H1 ADAMTS17 PAGE4 CGNL1 CD8A ADAP2 SCGB1D4 TM9SF4 OR8B12 TNFSF11 HAP1 GLTP IL12RB2 MEIS3 PTGER2 PLAGL1 GFPT2 ALLC TMEM176A PTGFR OR8G1 KRT76 PRKAG3 SERTM1 MAT1A C7orf33 SIGLEC9 SLC27A2 NXT2 ALOX5 GIMAP5 TBXT OR4D11 A1CF DYDC1 KCNK18 OR2A1 LEF1 FNDC9 GAS6 HOXB4 GRM3 KRT1 TOM1L1 VRK2 GPX6 NCF4 MEFV C6 LMX1A MSC IGSF21 KRTAP5-8 AUTS2 CADM3 ELFN2 UMOD ZNF518A OR4F29 MTUS2 KLHL20 SLC30A2 CACNA2D4 NDST4 CYP8B1 IFT20 NPY5R RTN4RL2 P2RY13 CYP26B1 STRC IGF2 CD1D CD300E GALP MCF2L2 HPGD
Column: 12864_2014_6396_MOESM18_ESM.xls-promoters_and_genes-symbol
Caption: BTSC vs fNSCs. Full datasets are present in Additional files 14, 15, 16, 17, **18**  Additional file 18: List of promoters and associated genes that are H3K27me3+ in all five examined cell types (4 BTSC types and fNSCs). (XLS 325 KB)

Paper: PMC4155105 (part 8 of 8)
